Source: Rummagene, which extracts columns of genes from supplementary tables. Genes are given as human symbols even where the study used another organism, and not in the table's order.

Genes (5): LATS2, LRP6, NOTCH1, PRRT2, YAP1
Column: cancers-14-03013.nxml--Protein
Caption: are derived by integrating individual findings from multiple studies; thus, confirmatory studies are needed. **Table 1**  Summary of the O-GlcNAc proteins involved in the Hippo pathway and the action mode of O-GlcNAcylationYAPLATS2AMOT-p130LRP6β-cateninSmad4PKCPKANOTCH1

Paper: PMC9221189
